Source: Rummagene, which extracts columns of genes from supplementary tables. Genes are given as human symbols even where the study used another organism, and not in the table's order.

Genes (103): CALD1, AHCYL2, HMOX1, PRKD2, PHLDA2, NUSAP1, DAB2, MFAP1, CCNB2, CAVIN2, SELENOK, SELENOT, SLC38A2, ADD1, ALB, EPB41L1, SERPIND1, D2HGDH, ME3, ALDH6A1, LTBP3, SCD, TSPAN15, NCK1, CAMK2D, BRD2, SLC44A2, DIABLO, GPRC5A, SNAP25, LAMB3, SMPD4, JUNB, RRM2, ETFDH, APOE, PLK1, SRXN1, AURKA, FIG4, ADD3, CDCA5, CRIM1, KDM2A, ANXA8L1, SIRT6, BUB1, MYL6B, KRT17, FOSL1, GPD1L, CCNA2, PPP1R18, PCCA, GTSE1, INTS5, IK, BCAM, CENPE, BIRC5, KIF20A, CKAP2, ACSF2, SPDL1, AFDN, ANXA4, CDC16, ANLN, IGF2, GC, PLIN2, NOC2L, NUP35, PPP1R13L, PDCD4, UBE2S, TSSK4, HLX, RAD18, CCNB1, TNS3, CDC20, HMMR, ARHGAP35, IFITM3, TROAP, TRIM24, UBXN8, H6PD, INTS10, NUP205, KIF2C, ITPR1, A1BG, SREBF1, RHPN2, TACSTD2, MMAB, LEMD3, PCYOX1L, INTS7, CDC27, EFEMP1
Column: 12935_2026_4521_MOESM8_ESM.xlsx-Spline_HCC44-Gene_symbol

Genes (149): MRPL23, EIF4A2, APEH, ATF6B, RCC1L, PSMD1, MRPL49, MYPN, HNRNPC, COPS5, WDR26, MRPS18A, CDK9, FAT1, SSB, UBAP2L, UGP2, HNRNPH3, TOP3A, STK39, MRPL44, TIMM17A, UHRF1, CUTA, PGK1, PSAT1, MRPL47, PKMYT1, YME1L1, AHCYL2, PDCD4, RPS6KB2, PHLDA2, OSBPL5, MRPL3, RBM3, UBXN7, TIPRL, BLVRA, MTG1, GSN, NOA1, USO1, CCNT1, EIF4EBP1, OPLAH, INTS5, RABGAP1L, ENOPH1, TRIP10, BUD31, EML2, SMPD4, ZDHHC5, TLN2, ALDH18A1, POLDIP3, ARIH1, KDM2A, MTCH1, GTF2E1, ZNF326, SLC4A7, ARAP1, MIEF1, BABAM2, NT5C3A, SNX2, HUWE1, TIMM23, ZFAND6, PFKM, CDC42EP1, GSTM3, MRPL14, AARS1, KLF16, QTRT1, MCUR1, TRMU, HNRNPA3, UBL5, XRN1, MRPL16, PRKD2, GPS1, MRPS30, DCAF7, CUL4B, COX7A2L, UNG, ZNF593, DAP3, H3C15, ELAVL1, TMX2, TIMP1, ORMDL2, PTGR2, NEDD1, HSPA4, ACSS2, MAGED2, DNTTIP2, GSTM2, DHPS, RRAGA, TBC1D9B, EFEMP1, TCEA2, MRPL19, ACAP2, LANCL1, GPRC5A, UBAC2, PAPSS1, AHCYL1, PANK4, NEU3, ATAT1, CLPTM1, TYW1, RNH1, MGAT1, RRP36, HMOX1, USP28, CEP170, CCN1, PCIF1, MRPL37, CTSD, SERPINB6, VRK2, IDH1, EGFR, MET, TMEM126A, RSRC2, ABHD14A-ACY1, TFB2M, CDK5RAP1, SCD, SRPRB, GALK1, RALY, RABEP1, CHMP1B, TKT
Column: 12935_2026_4521_MOESM8_ESM.xlsx-Spline_NCI-H23-Gene_symbol

Paper: PMC13816477
